Paper: PMC11298922 (part 5 of 5)
Gene lists read by software from the paper's tables and supplementary files (Rummagene). Names were converted to human gene symbols, whatever the organism studied; row order is not kept.

Column: mmc7.xlsx-DEG_gg_Our_Late_vs_Early-Unnamed_0; mmc7.xlsx-DEG_gg_Our_Late_vs_Early-Genes
Genes (635): CPNE8, PLTP, TGFBR2, NGFR, NPTXR, GSR, ZNF521, CPD, ATP10D, PPDPF, FABP5, CSGALNACT1, ECSCR, ADH1C, FAH, ACOD1, PAQR5, USHBP1, SMOC1, CDH5, DHRS13, CDH13, BSG, STAT6, NALCN, LXN, SESN1, GSC, HDAC7, CMTR1, IL11RA, COL6A2, FLI1, CACNA1C, AKAP7, GLG1, PROSER1, KIRREL1, PRUNE2, FN1, CDH12, ADGRA1, C17orf58, FES, PPP1R14C, ELF3, GSN, ADSL, SPON2, DNAJC13, EMID1, SLC6A14, KLHL6, STAB1, F8, NEUROG2, CTSA, SYNPO, SPNS2, EDN3, TMEM127, VTN, TMEM154, ASL, GAS1, LMOD1, DACH1, PTPRB, HAPLN3, AEBP1, MCAM, ZNF365, ARHGAP6, CA7, TAMALIN, C11orf96, ESAM, PDLIM3, CRTAC1, NPY1R, PGM3, VWF, PFKFB2, NMRK2, KLF2, POLR1F, CD99, MYORG, RFK, ADAM19, ANXA1, HSP90AB1, ZC3H4, SSR2, TINAGL1, LRRC1, MTCL2, LRRC3C, DHRS3, DEPTOR, SLC25A6, VSIR, TCN2, HLX, LRP1, AXIN2, SUGT1, TPPP3, AOC3, PLBD2, ST6GALNAC6, HSPG2, VIPR2, FGR, DDR1, LAMC2, BMF, ROR1, FSAF1, SOAT1, RBM38, FAM124A, BHLHE23, PTAR1, SDHAF3, KCNS3, SEMA3F, SSR3, EDNRB, RBM47, DDX23, SORT1, HBA1, MGAT3, DMTN, HEBP2, KIAA2013, ATP2A3, INSYN2B, PREX2, ADAMTS1, UBE3D, TIMP4, SLC16A4, TNFSF10, CPXM1, HS6ST1, P2RX6, ARHGEF2, AMN, WNT16, HOXA10, ANTXR2, CBR4, ALB, IQCM, MPC1L, ME3, TAGLN, TRHDE, SFRP5, LSM6, CAVIN3, ATRX, ANO8, FZD5, SHROOM4, ARHGEF17, SPTBN5, MINAR1, FMO3, TRNAU1AP, CDC23, NT5C2, CPT1A, SCARA5, ADGRV1, KANK3, PGGHG, ZP1, APOD, FBLIM1, MMP28, FRZB, TFPI2, NPY, GATD3, CYCS, PRSS23, LUZP2, HK2, THSD7A, TF, IFI30, BDKRB2, ZDHHC9, FOXG1, SPATA20, TNS3, FAM151B, EPAS1, PRR16, PARP3, ANOS1, CALD1, TOR1AIP2, UNC93B1, INHBB, COL8A1, ITPRIPL2, PHLDA2, STARD13, AS3MT, KCNIP4, SLC39A8, HEY2, LY86, TRPV2, CDA, LEMD2, MAP3K8, CRHBP, CACNB2, ITGA7, ISLR, EMILIN1, ADAMTS5, TAL1, IL34, FZD1, GC, SLCO2B1, AQP1, PAWR, CLU, FOXC1, SEPTIN12, MOXD1, EPHX2, XYLB, NAPRT, PI4K2B, MMRN2, RPS2, SLC1A6, GLUL, RETSAT, COL5A1, FLOT2, CYTL1, GPR37, IRAG1, NIPA1, TESK1, PECAM1, LIM2, LY6E, RNASEL, BCHE, LMAN2, GGNBP2, EGR4, ENPP3, KRT13, BCL2L15, TPP1, PTCHD1, STXBP4, CDKN2B, TGFBR3, MGLL, MMD2, PNPLA2, PROS1, VPS8, PLCD3, DLC1, RRAD, CORIN, LMF2, SELENBP1, RASL11A, HHIPL2, NID1, PDXK, PROCA1, GSTA4, TPM2, GRM1, F5, COL16A1, TIMP2, INIP, CHRD, SOD3, FZD6, ARSI, ENPP6, NMNAT3, SERPING1, PLN, PLEKHG5, SESN2, C1QTNF7, EHHADH, ALDH3B2, ASF1A, CRY2, PLD1, HEXA, RPL39L, ENG, MYBPC2, LRRC56, C3, CYP2D6, DNAJC6, SHE, TMEFF2, RGL4, GAA, MEIG1, WNT5A, FAIM2, METTL27, RDH16, SLC4A2, ITGA8, APOA1, ENPP1, APP, GTF3A, PPL, EIF4B, SLIT2, PRKG1, MGP, DCDC2, TGM4, ARHGAP1, ITGB4, RDM1, PINK1, PPP1R3G, CFH, SMARCC2, MTURN, LAMB2, FHL2, SLC25A16, RHBG, DAPP1, RHPN1, TMEM35B, PLSCR5, PPP1R1B, ECM1, THBD, ITGA3, RAP2A, CA5A, ERRFI1, ADD1, BAHCC1, MAOA, IL13RA2, COL6A1, MKNK2, CAPN11, CLIC2, SOX7, SPRY1, CCK, POP5, CAV1, AMDHD1, MYOF, VOPP1, SLC2A5, RAMP2, TIE1, HPX, P2RY14, ABCA8, KRT17, SCRG1, SFXN3, ACVRL1, HTRA1, ACADL, GRIA1, TST, WIPF3, OVCH1, DKC1, CNTN6, HTR3A, TBX20, MBLAC2, FLNC, CAPN1, INPP4A, CPZ, NELL2, PTGS1, KRT8, CCDC175, MATN3, DKK3, MRPS35, DNAJC2, GASK1A, SORCS2, PTGDS, MYO18A, ELAPOR1, SLC20A2, SLC43A2, THSD4, MST1, SLC43A3, FAM110D, GFPT2, ACP5, DSCC1, PEAR1, KRT5, CDKN2C, LHX1, AK9, TGM2, MAFB, PDE2A, CAVIN1, HSPB9, FGF1, HOXB6, GPRC5B, ALDH1A1, DNAJC8, RYK, ASAH1, NOL4L, FNBP1L, CTSK, SLCO2A1, RUNX1T1, CDIPT, LSAMP, ANPEP, TMEM272, SMPDL3A, DDB1, GALNT1, ANKIB1, ESYT1, ADAMTS6, FSTL1, DHRS12, LIMCH1, CFAP96, FXYD6, NUP210, PDGFD, NALF1, ANXA8L1, CCDC80, CPNE1, PTPN21, ELN, GM2A, UTP23, CNKSR2, GGT5, AFAP1L1, FKBP10, CHODL, SYN2, TLR7, SERPINF1, EIF3L, H1-10, ANKRD34B, COL23A1, ITGA5, HADHB, CDH20, SPC25, ABHD17B, STAT5A, DRP2, VIT, METTL5, LHX9, H1-0, METAP2, CA9, TEK, PSEN1, SIDT2, FLNA, RNF150, CLDN2, FRAS1, LTBP1, CDON, IL20RA, CD59, TSEN15, LHX6, SPOCK1, MKX, KAT2B, RSPO1, AVPR1A, FEZ1, CD1B, PDZRN4, PCYOX1, SULT1E1, ENTREP1, KIAA0408, D2HGDH, FNIP1, MFHAS1, SOX18, PODXL, MYL9, TM6SF1, ARAP3, MYH11, AP2M1, CCDC28A, MYO1D, KRAS, TYK2, TGFB3, CYSLTR1, CCDC9B, PLXND1, COTL1, METTL24, GPC4, C8G, PCDH8, SLC16A8, PTGER3, CDCA7L, THY1, SYBU, TIFA, COL18A1, PLCD1, GJB5, MAF1, IDH1, SLCO1A2, G0S2, SYTL2, CNTN5, RARRES2, PPA2, EXOC3L1, SULT1B1, RPL6, INTS6, PALMD, CD36, SNTA1, PROX2, ADIPOQ, CD248, ABCC9, F13A1, TRIOBP, PIK3CG, MRC1, DPYSL3, FAM43A, EYA2, YPEL1, PRELID1, FAM174A, EEF2, GDA, VNN2, EFHD1, GRIP2, ABCA3, KLF10, CLBA1, MBP, MAZ, ATG3, NIBAN1, PCDHGC3, ALPL, ACAD8, TCEA1, SMOC2, CNP, SLC38A10, SLC6A4, SCARF1, LAMA2, NEGR1, COL3A1, ACTN4, GP5, LEPROTL1, STUM, CD34, GNAQ, IL17RC, PGM5, MFGE8, C10orf88, C1QTNF5, PCK2, ENKUR, TCF24, AKR1B10, TNFAIP2, GREB1L, PLVAP, LIPE, ST6GAL2, ATP8B2, SLC18B1, FZD4, EPHB6, PLXDC2, EPHB1, TTPA, ANXA2

Column: mmc7.xlsx-DEG_gg_GSE21706-Unnamed_0; mmc7.xlsx-DEG_gg_GSE21706-Genes
Genes (936): ZNF106, LAMA2, FRK, RGS16, P4HA1, LRIG3, HEXB, CDH8, CHD6, TST, LGTN, TMEM132C, ZNF385B, PCBP3, LIPG, HSD3B1, SYNRG, RPH3A, CBR1, RCAN2, CDC45, GALNT12, MPPED2, TTC39A, SH3BGR, SDC3, NR5A1, SLC27A6, RAD52, TMEM184A, KLF6, LZTS3, CA9, FER1L6, SH3YL1, TMEM123, NID2, NAALADL2, SLC16A12, SLC35B4, PLXNC1, GUCY1A2, SLC34A2, SVIL, FANCC, WNT6, F2RL1, GGH, PLPP3, LETM2, LPL, NRG1, AMY1A, SYNE1, GK5, SH3RF3, CERS6, SEL1L, PDE1C, VCAN, CFAP206, GOLM1, SOCS7, PSAT1, PPP3CA, VSNL1, SLC12A2, LLGL2, NPTN, ST6GALNAC5, CDS1, KIF14, MRPL51, CFI, CYP19A1, SACK1H, NOS2, SYNDIG1, CHRM5, CAVIN2, HAUS1, LXN, CLDN10, BAIAP2L2, IL10RB, RMI2, HTR4, LMO7, EMP2, HBZ, IRF2, BATF3, ELF1, FYB1, TRIM63, TTC39B, TMEM213, THBS2, KIAA1958, SUZ12, ITGBL1, MSX2, EPB41L5, CABLES1, SLC26A3, PDE9A, ZDHHC2, RAD54B, HHIPL2, SMAD7, TMEM35A, TIE1, FAM20A, TEKT2, KCNE3, TXNDC17, CFL2, EHF, CIP2A, FOXA2, ANXA8, FKBP6, NAPRT, PAK5, CXCL14, MCTP1, PTN, AOAH, HNRNPK, PIK3CB, MPC1, SNX22, OSGIN1, ZNF652, KMT2C, ENTPD8, NR2C1, PLEK2, ATF3, PLD4, PALD1, CIT, STOX2, SMARCA4, TMEM51, NRXN1, BDP1, NOTUM, NRXN3, GALNT3, RPH3AL, DHCR7, TMEM14C, RAB20, ELF3, LURAP1L, EEF1A2, DPF3, HEY1, TMEM255A, WNT11, FAM110B, KLF10, FGF14, ZNF407, SDR42E1, HHIP, SLC4A7, LARP1B, CRHBP, CIB1, CUBN, NEIL3, HLF, CYP21A2, BAAT, LGI1, USP12, SLC16A3, SNTB1, MPP1, SLBP, MTARC2, ITGB3BP, BCHE, SNAPC5, ACSS3, MCM5, PRMT8, FRMPD4, TAPBP, PATJ, ACVR1, GABRA3, NMI, GALNT13, IL36R, ENPEP, GADD45G, PVALB, PFKL, DIO3, TRPC5, TMC7, HUNK, PDZK1IP1, NELL2, SPHK1, MMP27, ITPA, TMEM117, FGL2, MLANA, DNAAF6, FILIP1L, GPX4, CHRNB2, DOK6, CRMP1, GPR146, APCDD1, CPXM2, KDELR3, EPS8L2, CD247, LTBP1, BHLHE40, ELMOD2, SPARC, ARHGEF16, TAF1B, WNT5B, UPK1B, EIF2AK2, PCSK5, AXIN1, BTBD8, ASCL2, LMO2, GALNT9, ATP8B1, KLF15, RCN1, WIF1, C1orf115, KCNN2, LONRF3, FAM43A, ROPN1L, SLC29A1, TINAG, EGLN1, SMARCA2, RPS6KA3, KLHL12, MYO5C, LTK, SDC2, ARR3, CHCHD7, ICA1, SLC44A3, DTL, SLF1, LY75, NUGGC, LHCGR, MXRA7, ALDH1A1, MYBL1, RRM1, APCDD1L, AMH, FGB, CCNI, FZD6, EVL, TPMT, WFDC1, MUC5B, SACK1D, NRG4, MME, ATP2B4, KDM1A, TUFT1, CAMTA1, NES, SCG3, TAGLN, PLXNB1, HSD11B1, INHBA, PIGR, FGF13, KNTC1, CMTM8, GCNT7, ENTPD3, GLTP, VEGFD, UGP2, HSCB, SRC, CTBP2, VDAC1, GLRX, EIF4ENIF1, GIPC2, SMC4, TXNDC5, FDFT1, WNT16, CA12, USH1C, DPYSL3, NKD1, MDGA2, RBP5, DNER, E2F1, SRPX, ID4, GPR149, MGST3, ATG4B, TJP2, CA8, NCAM2, FCN2, HNMT, TRPC7, ABCA12, PRRX1, COL4A5, UPK3B, COL4A3, E2F8, ATP6V1C2, WIPF1, KLF13, MBNL2, FYB2, MMD, EDARADD, PDGFD, SLC30A2, CCL19, ISM1, CENPH, LYPD6B, RBM47, CASP9, ITGB1BP2, EGFR, NAT2, LAMC1, TMTC2, OGG1, RAB3IP, TIGAR, PER2, COL17A1, IGDCC3, HACD1, ABCA8, IDH1, LRRC31, P2RX4, PLB1, FKBP9, PPT1, MYL2, DLX5, GORASP2, SLC2A5, CTBS, GPR39, SH3BP5, GREB1L, SMAD2, CRYZ, VDR, SMPD3, KCNK9, SCNN1A, TOP2A, STS, MCPH1, B3GNT7, LAD1, DYNLT3, GPR160, CHIA, DSG2, KCNAB1, OSBPL8, MFGE8, PRXL2A, RELL1, RGS1, TMLHE, MXD4, COMP, KIF26B, TMED6, TIPE1, C11orf52, DBN1, PGR, FMOD, BPIFC, TSHZ2, PARP8, NBR1, UBE2T, HMGA2, PLA2G12A, RIPK4, CSRP1, SYT15, TMC5, HAS2, SMTNL2, MAPK13, CENPO, BLTP3A, MYCN, GHR, SMIM8, NHEJ1, DGCR8, TMPRSS7, MYO3A, BCO1, COL8A1, MAGI1, TRIM27, PPDPF, COL4A4, FSCN1, SLC2A9, VAT1L, PRC1, PARVB, SNTG2, NRSN1, RGS20, CYP2J2, ADCY10, TP53I3, CUTA, ZNF711, TPH2, BEND4, ATAD1, LRRC45, NAA38, ZNF503, ADAMTSL1, DPH7, RASAL1, STEAP3, SULF1, ACLY, CHAC2, C1orf210, JCAD, DRD4, SLC16A5, GATA4, NSMF, SERPINH1, CCDC80, S100A11, SALL1, SESN1, GCNT4, FSTL1, MMRN1, COL24A1, EIF3H, FGGY, PLCB4, PTGFR, CTNNA2, DNASE1L3, TAT, SOX17, ETAA1, CYP17A1, NIPAL2, PCMTD2, HEPH, TOX2, PLAU, MYL3, NEURL1, PLCL2, KIF9, ITGB3, INS, ANXA13, CKMT1A, CDH5, GLCCI1, DDHD1, DPYSL4, CHAF1B, CYSTM1, RIMBP2, ZFPM2, TLL1, ANKH, ENKUR, IDH3A, PRCP, COL5A2, ESRRG, DHCR24, MATN4, KCND2, BBOX1, NDFIP2, PTPRZ1, DCK, EAF2, PRR11, PALMD, XG, MCUB, SERPINB3, TOM1L1, LYZ, CDH18, C1QL4, CDC20B, LAPTM4B, CKAP4, C1QTNF3, MOCOS, NSUN7, NADK, CDC7, CASP1, GALNT17, INHA, COL4A6, SDC1, CA2, PGM5, KYAT3, CDH1, ACER3, SLC6A2, RHBG, RDX, KDM4B, MFSD12, FGF18, CSPG5, GLIS1, PTTG1, ZC3HAV1, NSDHL, LEMD2, HOXA6, HSPA5, FZD9, CPD, PDE5A, BORA, MSANTD3, CIMAP3, BIRC5, VILL, SPOCK1, FMN1, NAPB, HOXB7, PHF2, WNT9A, ZDHHC21, DDX59, PRR5, MYO10, ALDH9A1, MYH11, JAZF1, RASD1, JAG1, TMEM45B, FAM3B, SPP1, NUDC, RIN3, SOX7, RIDA, CRIM1, GNS, UNC79, TERT, PRLR, AADACL2, RAMP3, QSOX1, GAS2, LTC4S, PTGER3, PLSCR1, CAPSL, ATF7IP, CENPF, CKS2, ANXA8L1, TMED3, VPREB3, FGF10, EXOC6B, SHPK, POF1B, ART4, APOD, DCBLD1, C10orf71, NDP, TTYH3, PRKCH, PHYHIPL, VIPR2, SYNPR, SLC25A29, ALDH1A2, COL10A1, HOXB5, GIMAP5, BANK1, GABRA1, GTF2A2, ENOX1, LCAT, BMP3, GCNT2, KANSL3, MCM3, NOB1, IGFBP5, ACP3, CYP11A1, GKAP1, COTL1, CLIC6, ADHFE1, KIF24, JADE2, DACH2, IL4R, CXXC5, LPIN2, ASPSCR1, ROS1, ID3, PLA2G4A, PRDX6, HSD17B4, BIN1, PMS1, AXIN2, DSEL, SNRPC, AGR2, PTBP3, CDCA7L, SERPINB5, MGST2, MPST, KIF15, DSC2, PCK2, SLC7A6, FGF1, PHLDB1, IL1RAP, APBA1, SERPINA5, SSBP2, PTX3, PTER, UGT8, SH3BGRL2, CRISPLD2, PLSCR5, CARMIL1, ABLIM2, COLEC12, EPHX4, PKD2L2, SERPINA1, CHD1, ST3GAL1, HOXB4, PDIA5, TMEM132B, MRTFA, ASCL1, DENND4C, FASTKD1, SLC35F3, SPATA4, QDPR, PBLD, HMGCS1, SMC2, FBXO33, FGF23, ADK, WSCD1, ELAVL2, HIPK3, SLC25A12, GRPR, MMP13, MGLL, BASP1, CLIP4, ASB10, OCEL1, TNIK, ATP2B2, MGAT4B, TK1, ECHDC3, AGT, PLCH2, SLC9A8, LGR4, ACSF2, TEAD3, EPHA1, ANGPT2, SLC43A2, DCXR, SULT1B1, KDM2B, LYRM4, SYT8, SLC16A10, SYTL2, EEF2K, SMIM14, CRYL1, FAM181A, RASL11A, BLVRA, ALDH1A3, NFRKB, GASK1B, GSTA3, LAMP1, ANGEL2, SVOPL, GRIP1, MCM2, NT5C2, MADD, KRT5, MTCL1, HOXA3, TSHZ3, STYK1, HEMGN, MICU3, MAP1B, CBLN4, FOLR1, LMBR1, MGP, CA4, FABP3, UGT2A3, RASSF9, FBXO48, DUSP4, FNDC5, AK3, LGALS12, MX1, GATA6, NPY, FAM20C, TLE3, AGTR1, PTGDS, MRPS16, BEAN1, DCTD, LMCD1, MAL2, SMYD2, SSB, S100A6, MPPE1, FBN2, ABTB2, COL12A1, ASNS, GGT1, DIAPH3, GNG4, GLDN, ABHD5, CENPK, ANK2, RAB40B, TSPAN8, USP54, P4HA3, PHYKPL, PHLDB2, FGFR1, EDIL3, CCNA1, PDLIM4, KHDRBS2, SLC25A47, GRHPR, SLIT2, GNA14, IFTAP, ARHGAP10, USP18, CRY2, MELTF, SRGAP1, PPRC1, NEGR1, RPS27L, PKP2, KRT20, VPS26B, GNAL, CCDC69, FUNDC1, FAHD1, FGG, SPATA22, MAPK9, SLC38A7, TP53INP1, DTX4, GALNT2, MYOZ2, ESRP2, SNCAIP, NDST2, KRT23, ATP13A4, ITGB4, ZNF516, SOCS2, FOXO3, TUBB6, HELLS, LMO3, SEMA3A, MACC1, MOXD1, DNAAF5, GJB1, STAR, HS3ST1, AP1S3, SLC33A1, DNM1, NFKB1, PTPN3, EXOC3L4, ELOVL7, CA10, NTNG2, RLN3, PTPRK, CBY1, ID2, NPDC1, DAGLA, B3GLCT, FZD3, VAV3, KATNB1, GFUS, TEC, LTF, SPTLC3, GDPD5, CTHRC1, ZPLD1, RARRES2, LSM4, MMP3, FILIP1, LGALS2, CENPE, DKK3, RNF38, FOXG1, TBC1D8, TRPV6, KRT222, DBX2, RBM24, MIB2, SINHCAF, IMPA2, KCNK1, ANXA7, EPB41L4A, SRL, ANKRD17, SLC6A15, SLC1A6, SOX2, ZSWIM5, SLC39A8, FAM135A, ADAMTS14, STMN2, TFCP2L1, SLC46A3, RNF146, LRRC73, RERG, TTC38, GADD45B, HMGB2, CHMP4C

Column: mmc7.xlsx-DEG_gg_GSE40376-Unnamed_0; mmc7.xlsx-DEG_gg_GSE40376-Genes
Genes (350): E2F7, ELMOD1, CDH1, CASP1, CEP295, DGKQ, SPINK5, SLC39A8, MTFMT, SLC35F2, SYNDIG1, PTPRN2, GATM, DLX5, SMS, ADK, DAPP1, PUM3, RALGPS2, EML1, FGD5, CD24, ZNF592, PTER, CREB3L2, ICA1, KIAA1217, HNMT, TAPBPL, CHIA, TERF1, SCN3B, RIC3, CKAP2, ATL2, PRR5, ADCY1, PDK4, CCDC174, NEK2, ADAMTS18, C1orf210, GMDS, PLEK2, DNAAF6, DENND4A, INHBA, MEIG1, PTN, KCNIP4, RND3, NR1H4, ALS2, TF, NUSAP1, EPHB2, ACSL1, DNA2, ORM1, PAPOLG, BRCA2, TPX2, CENPQ, MET, BIRC3, GOLPH3L, TNFRSF19, CPE, RHNO1, FGB, GTSE1, COL8A1, LRATD2, ADAMDEC1, PALMD, TMEM108, TYMS, EFHC2, PTPRK, PDK1, MECOM, NECTIN3, TSPAN8, PTGS2, IL17RC, TXLNG, KIF4B, AKR1D1, MAST4, MGP, SLC9A2, SPINK7, AP2A2, FABP4, ACSS2, LPCAT2, LURAP1L, VSIG1, ID2, CNDP2, MRPS35, CLDN10, GSTA4, WNT11, HOXB5, TSPAN1, GRHPR, MAP1B, LUZP2, HAUS1, AURKB, SLC34A2, KRT23, NHSL1, FTCD, TEKT1, EDNRB, BPGM, SLC25A26, ATP6V1A, LAMC1, ATP2A3, UPK3BL1, SMARCA5, TP53INP1, TMEM51, AREG, PPEF1, DAGLA, CCN5, ISM2, RAD51, PIK3AP1, MYH7B, LYZ, ATP13A2, SCPEP1, SYT8, FGF19, GCNT4, SLC15A1, GPX1, PLCXD3, UNC5C, DNAJB9, ADAMTS3, EPB41L4B, LCMT1, OGDHL, DEPDC1, PLS1, PKHD1, TMEM62, PYGO1, CEP55, RHPN2, BTG4, TOR1AIP1, PGR, TCP11X2, KIF2A, METTL5, KIFBP, EPHB3, KRT40, HAT1, BARD1, VRK1, PIGR, CYP19A1, TACC3, FOXA2, DNASE2B, PTX3, ANXA8L1, CCNB1, FAM3B, RPS27L, NSG1, KLHDC4, POPDC3, DNAJC21, PLEK, PRLR, CUX1, PLOD1, PBX3, KBTBD8, TRUB1, CPPED1, ROS1, POLR3A, SERPINI1, HABP4, MOCOS, FBXO25, ZCCHC10, VLDLR, FOXRED1, NUP35, BPIFB3, FAM53A, F2, SLC41A2, RAB2B, NOTCH1, BICC1, PAX2, AGT, BAAT, CFAP221, ASPNAT, GMFB, PRIMA1, TLCD5, APCDD1, CENPI, BNC1, NSMF, SMYD1, PELI3, CDR2, CLASP1, KIF2C, MPZL1, SCNN1A, KHDRBS2, GANC, VPS13B, PYROXD1, WRAP73, NCEH1, NEIL2, EHD3, UGT1A1, CFAP97, LRRC32, NRCAM, MTM1, PIP4P2, DAG1, MSX2, TCF7, MACROH2A2, CAT, LETM1, NGEF, CYP24A1, MASTL, FAM20C, TENT4A, CFAP92, PPP1R3B, FXYD2, ZFYVE19, RAB19, TAAR1, IDI2, CA8, PLA2G15, SHISA3, FMOD, CBR4, GLT1D1, SLC17A6, SMIM14, HOXD8, NTM, NREP, TBC1D1, IL2, NOTUM, RO60, DAZL, WIF1, CENPL, ATF3, TLE4, SNX5, JCHAIN, AMER2, CCNA2, ALDOB, MEIKIN, MCF2L, AGR2, PPDPFL, RBFOX2, SLC4A2, MUC13, GJB1, KCNN2, ELAVL2, SFRP2, C2orf72, POPDC1, TOMM40L, PABPN1L, RALB, CFAP74, SNAP23, LOC102724197, MMP9, TRAK2, CCDC77, PROC, COL10A1, YAP1, ACTR5, TMEM213, IGSF10, HAUS8, ASNSD1, NEFM, PLPPR4, KIF23, SLC16A3, TRAPPC11, SLBP, DNAAF8, SLURP1, APOD, LUM, TMEM120B, FGGY, TGFB3, DSE, DLGAP5, BUB1B, PMS1, JMJD8, CAPSL, LGALS2, FUT8, FZD9, GAPVD1, FETUB, KRT222, EXD1, ST6GALNAC5, KATNA1, SEC14L1, ATP13A4, NKX6-2, TCIRG1, GPR39, CHCHD7, RASD1, ESRP2, CMTM8
